Source: Rummagene, which extracts columns of genes from supplementary tables. Genes are given as human symbols even where the study used another organism, and not in the table's order.

Genes (88): ABCC6 ADAR AHCY AIRE APLNR ATM BRCA1 CARD11 CASP1 CASP8 CCL4 CCNT1 CCR5 CCR6 CCR8 CD5 CHD7 CKM CLEC4M COL5A1 COL5A2 CORO1A CR2 CSF2 CYLD DCLRE1C DOCK8 DOP1A DYTN EPO FOXN1 FURIN GPR15 HCRTR1 HCRTR2 HEPHL1 HLA-A HLA-B ICAM3 IL12RB1 IL13 IL15 IL16 IL2RB IRAK4 ITIH4 JAK3 MALT1 MASP2 MCM4 MDC1 MICB MLKL MYH7 NBN NBR1 NEU1 NOS2 NOS3 OPRM1 PHC3 PPIA PPIP5K1 PRKDC PRKG1 PRSS54 PTPRC RFX1 SAMD9 SNX14 SP8 SQSTM1 TAP2 TCIRG1 TCOF1 TECPR2 TLR3 TLR4 TNFRSF13B TP53BP1 TRIM22 TRIM5 TSG101 TUSC3 UIMC1 VDR WIPF1 ZAP70
Column: pone.0242534.s004.xlsx-Foglio1-Unnamed_2
Caption: variants per patient which summed up to the previous identified pathogenic variants (Fig 1, **S3 Table**)  Rare variants identified in patients cohort.Rare variants identified in COVID-19 patients according to the Mendelian-like model are reported (see Methods section).(XLSX)  Click here for additional data file

Genes (122): ABCB8 ADAMTS1 ADAMTS15 ADAMTS3 ADAMTSL4 ADCY4 AGT AGTPBP1 ALDH7A1 ANKAR ANKK1 ANTXRL ARHGAP31 ARL11 ASZ1 ATAD5 ATN1 B4GALNT3 BAIAP2L2 BTN2A1 BUD13 C2orf42 C8orf48 CACHD1 CALCR CCDC60 CCPG1 CCT8 CDYL CFAP161 CFAP69 CHRND CIMAP2 CMPK2 COL9A3 CPXM2 CYP3A43 DCDC1 DMXL1 DOP1B DUS2 ENPP7 ESPN FRY FSD2 GALNT5 GIGYF1 GNA12 GON4L HORMAD2 HTRA3 IARS1 IFNE IL12RB2 ITGA8 KANSL1L KCNA5 KIF18A KPRP KRTAP5-9 LAPTM4B LOXL3 LRP4 MAGEC3 MAN2B2 MAP3K15 METTL22 MFN2 MTMR8 NBEAL1 NCOA6 NIT1 NOL6 ORC3 OSBPL5 P3H4 PARP14 PIDD1 PNPLA2 PRAM1 PRDM16 PRICKLE4 PRKRA PRR14 PSD2 PSORS1C2 PTCH2 QRFPR RAB3IL1 RAD52 RB1CC1 RCOR2 RCSD1 RINL ROBO1 SARDH SDSL SIGLEC6 SLC2A13 SLC47A1 SLC4A2 SLC6A5 SP100 SSH3 STEAP2 SUGP2 TAS2R8 TBC1D10B TBC1D2B TCP11L1 THBD TOP2B TRMT1 TSPYL1 UGGT2 USP24 WDR41 ZBTB1 ZBTB47 ZFP64 ZNF212 ZNF837
Column: pone.0242534.s003.xlsx-Sheet4-Tab_S2_List_of_Covid-19_protective_genes_identified_with_the_gene_Burden_test_analysis
Caption: variant was computed higher in the COVID-19 samples compared to controls (Fig 2 and **S2 Table**)  List of COVID-19 protective genes identified with the gene burden test analysis.Genes harboring deleterious mutations with statistically significant higher frequency in COVID-19 patients than in control are ordered based on p-value deriving from gene burden test analysis. The p-value adjusted is provided after Bonferroni correction.(XLSX)  Click here for additional data file

Genes (51): AGBL2 C1QTNF6 CCDC107 CES2 CFAP65 CILP CLEC2D CRAMP1 CYP4F8 DSCAM EMC9 ENTPD2 FBLN2 FGFR4 GRIP2 HHATL IL38 KIAA0408 LVRN MAP2K3 MAP6 MAPKBP1 MAPT MCCD1 MED12L MICB MUC3A MYEOV NACAD NDUFAF7 NPC1 OR4C5 PADI4 PITRM1 PROB1 PTPN7 RAD51AP2 SAMSN1 SEC31B SLC16A8 SLC5A9 SPMIP4 STPG2 SULT1C3 SURF6 SYNJ1 TTC22 UNC13C USP36 ZNF543 ZNF606
Column: pone.0242534.s002.xlsx-Sheet5-Tab_S1_List_of_genes_conferring_Covid-19_susceptbility_identified_with_the_gene_Burden_test_analysis
Caption: such as the olfactory receptor gene OR4C5 (adjusted p-value of 1.5E-10), (Fig 2 and **S1 Table**)  List of genes conferring COVID-19 susceptibility identified with the gene burden test analysis.Genes harboring deleterious mutations with statistically significant higher frequency in control than in COVID-19 patients are ordered based on p-value deriving from gene burden test analysis. The p-value adjusted is provided after Bonferroni correction.(XLSX)  Click here for additional data file

Paper: PMC7673557
